Source: Rummagene, which extracts columns of genes from supplementary tables. Genes are given as human symbols even where the study used another organism, and not in the table's order.

Genes (13): BANK1, CFB, CTLA4, FCGR2A, ITGAM, MBL2, MECP2, MSH5, PDCD1, PTPN22, PXK, STAT4, TNFSF4
Column: v1.xml-Table_1-Gene

Genes (11): BANK1, CFB, CTLA4, FCGR2A, ITGAM, MBL2, MECP2, MSH5, PXK, STAT4, TNFSF4
Column: v1.xml-Table_2-Gene; v1.xml-Table_3-Gene

Paper: PMC3205224
